Paper: PMC6844364
Gene lists read by software from the paper's tables and supplementary files (Rummagene). Names were converted to human gene symbols, whatever the organism studied; row order is not kept.

Column: nihms-1057814.nxml--Patient
Caption: none showed MSI and all showed a relatively low TMB including the recurrent case (**Table 2**)  Patients with craniopharyngioma--mutational profilesMicrosatellite instabilityTumor mutational burden (per Mb)Mutations of known significanceBRAFCTNNB1MITFPIK3CASETD2OncogenesALKBCL2KITMYCNHER2JAK2KRASHRASN-rasTumor suppressorsAPCBRCA1BRCA2CDKN2ASMAD4Men1NF1NF2PTENRbTP53TSC1TSC2Targeted therapy statusEGFRPD-L1
Genes (27): ALK EGFR PIK3CA ERBB2 BRAF NF1 SETD2 KIT BCL2 NF2 HRAS TP53 TSC2 CD274 TSC1 JAK2 NRAS BRCA1 SMAD4 MITF CTNNB1 MYCN PTEN KRAS CDKN2A APC BRCA2
